Paper: PMC10788291
Gene lists read by software from the paper's tables and supplementary files (Rummagene). Names were converted to human gene symbols, whatever the organism studied; row order is not kept.

Column: mmc1.xlsx-Table_S2-Supplementary_Table_2
Genes (10): CRP, TNF, PGF, VEGFA, IL17A, IL5, IL6, IL10, IL4, IL11

Column: mmc1.xlsx-Table_S5-Supplementary_Table_5
Genes (15): VEGFA, IL4, IL17A, IL6, TGFB1, IL5, IL23A, CXCL8, CRP, TNF, IL1B, IL10, IFNG, IL11, PGF
